Paper: PMC9363882
Gene lists read by software from the paper's tables and supplementary files (Rummagene). Names were converted to human gene symbols, whatever the organism studied; row order is not kept.

Column: Data_Sheet_2.xls-Additional_Table_S3-GeneSymbol
Caption: remaining 41 left atrial samples were selected for subsequent WGCNA and are presented in **Supplementary Table S1**  Click here for additional data file
Genes (689): EVI2B CCND2 HCST ATP6V1G1 RTN2 KRABD1 EOMES CMYA5 PLA1A FAM133A LY86 TIMP3 ACBD4 ATOH8 PDGFD CCL5 PLSCR4 ITGA8 CYCS CSF1R NOSIP LPL ATRX EPB41L3 GUCY1A1 FRMD6 PLPP3 TRAPPC8 CYBA MYOZ1 LSP1 TRAPPC12 GATAD1 PIM2 TSC22D3 HLX GLIPR1 GALNT1 AP1S2 FCGR2B TEAD1 RUBCNL RNASE6 AMPD2 BLNK ORC6 EID1 ECM2 GINM1 PDP1 SPPL2A SIGLEC15 JCHAIN PIDD1 LDLRAD3 PTPN6 AMIGO2 HAMP ZNF106 KTN1 SYTL1 VCAM1 CX3CR1 NRK SERP1 P2RY13 ANKRD29 PTP4A2 GPR34 ADAP2 POTEM GXYLT2 BRICD5 ARMCX3 PPP1R13L AASS IVNS1ABP ATP2B1 CHIC2 CRLF3 ITGAM BCAR3 SPIN1 PRKAR1A PLOD2 GNLY CAVIN2 FKBP5 JAML GZMA ITGA6 IGFBP7 LAT IFIT2 HSPA6 DDRGK1 MOXD1 TMTC1 ZNF217 NDUFS1 HPR SULT1C4 TMEM43 NMRAL1 SOX18 KIR2DL2 PCP4 CAMK2N1 CCDC186 M6PR ZNF579 NAA35 TSHZ1 RAB23 LYZ CDK7 AKIRIN1 CST7 EEF1D IPO7 BCAM BTBD18 PJA2 NID1 ZFR ARRB2 HPS5 HSP90AB1 TBC1D10C MMP9 C1QTNF2 C1QTNF7 FYN DACT1 MACROH2A1 SNAPC4 CD38 RAB8A CAV1 MS4A4A DNMT1 OGDHL TSPAN4 BMPR2 HSPH1 GALNT16 RPS27 SELP COLEC12 ITGB2 HCLS1 JOSD2 PARM1 IL1R1 AKAP12 BBS4 NOC4L MYOC PTH1R D2HGDH PCYOX1 IQGAP1 F13A1 WWTR1 NCOA3 BEGAIN NET1 HADHA PLAC8 KCNH2 ZC3H7A ANGPTL7 BCL2A1 CXCL16 CLCN3 FCGR3B PNRC1 CORO1A PTER IL2RB TWSG1 CHN2 HACD3 VEZF1 HMOX1 FAS ZNF22 GADD45G CD3D IL10RA ORMDL1 CALU TMX1 NPEPPS AHR NPTX2 NLRC5 CMA1 DCLK1 GHRH FGR POLE3 BCLAF1 HNRNPF SMC3 COLEC11 CD69 CLC ARHGAP9 RECQL ITK AKR1B1 SSPN SELENOP APPL1 ADH1C TMEM212 NOX4 NRIP1 SET MAP4K4 ID1 MS4A7 ERGIC1 AIF1 PDZRN4 GLT8D2 DSPP SLC2A10 NR1H3 FAM13C UFL1 CCL19 C1S P2RY12 CYBRD1 NLRC3 PEA15 ACKR4 TYROBP SNX10 ZNF12 CXXC5 CCDC102B IGK LCN12 ADAMTS8 RGS18 DSG2 ATP8B4 SMAP1 FOS TMEM98 CCDC50 RPUSD4 PLS3 MAP3K5 RNF13 ZNF703 AGO2 ANK1 KLRB1 PSD3 IGLL5 MNDA GZMH PNMA2 USO1 GPR171 USP1 YIPF5 SERPINA3 GZMK SLC7A11 LIAS DDR2 GLTP FAM107A SLC38A2 RYBP NME6 CYP46A1 ELF1 HSPA4 C3AR1 RB1CC1 SEC14L1 NALF2 GNAI3 TPSB2 CASP1 SPP1 SLC67A1 RANBP2 RPS6KA1 KIF5B OXTR UBXN4 MFAP4 TMEM200A TNFRSF17 EIF3A S100A9 COTL1 CTSC PRKAG2 NEXN BICD2 CAB39L PAF1 CPA3 ITGA4 SERINC3 RAD21 ESF1 MYO1F PGRMC1 THNSL2 SLCO4A1 MADCAM1 CAP2 RAB11FIP1 NCF1 SRGN NRARP C3orf70 ANP32A PTPRCAP CXCL13 USP16 XRCC2 COL8A2 EEIG2 KIT KPNA3 GBP2 STK11IP GIMAP2 EPHA4 UBXN11 TRAM1 CTSZ RERG SHB CXCR4 REX1BD RERGL COL12A1 NEURL1B SNAI2 CSDC2 MRC1 TMEM255A FPR3 CPNE3 EMB GMFG LST1 CXCL11 CRISPLD1 KCNK17 SELL TERF1 RPGR IGF2R NIBAN1 MAMDC2 VPS9D1 PLPPR4 PYCARD ALDH1A1 DPEP2 NKG7 CAT RAB14 LAMTOR4 ZNF595 MYADM ICAM3 PAG1 VILL SFRP5 CYP2W1 TMEM150C ACD SETBP1 RGS5 PRXL2B FCGBP RGS19 SLC16A9 MAN1B1 BEX2 ABHD2 MRPS10 HCN4 CHST10 IL7 CTSF PRRC1 PICALM STAT3 ADH1B CHADL GNB4 CP RAB8B UGCG CMTM2 OGN CD52 IRF8 RBM10 TFPI SEMA3C ADAMDEC1 RIIAD1 FHL1 SLC26A2 FRZB RHOU UCP2 HCFC1R1 CLIC2 C1orf162 CD1C CDH11 CKS1B C16orf54 FST PKIB HEY2 ID3 ABL1 APOOL HCK PLEKHB2 EIF2A ASB11 ERLIN1 MYH11 TNFAIP8 LUM PLEKHA1 MPDZ NNT RAC2 TCEAL2 HSP90AA1 LITAF AP2B1 TFPI2 HMCN1 VIM MAN1A1 TNFRSF1B WASHC4 THEMIS2 ARL6IP4 ZC3H12D OSTF1 DUSP1 VEGFA GPR160 ARL6IP1 UQCC3 EFS ALKBH6 FGF12 DHX9 MAP3K1 DZIP1 ZAP70 BAX EZR PRXL2C TMEM106B HTR2B CYP4B1 TMEM243 ADD3 CXCL10 NCF2 UTP3 TRHDE GASK1B PLA2G7 SH3BGRL SAC3D1 PPM1M OSR2 POMT1 ADGRF5 C12orf75 PIAS1 TMSB4X FAT4 CHST7 OGFRL1 RBMXL1 FCER1G EDEM3 MS4A6A CTSS FBXO21 PROX1 CPEB4 RASSF2 SIL1 RAX2 SOX9 PMAIP1 ARL2BP USP54 MPEG1 EREG P4HB CDC27 FCER1A IL7R SFXN3 DNAJB14 ANXA1 LDAF1 SLA CLEC10A CAMK2D CD74 MAST3 C1QA TREM2 ITGA1 DENND2B C5AR1 SGCE TECRL ASAP2 LYVE1 IGSF1 TENT2 PHLDA1 LIAT1 MZB1 SH2B3 GEM EIF1AX GAPT SSB LONRF2 BIN2 PNPLA8 ABRAXAS2 MAFB CALD1 NPY1R CAMK2B CPQ CTSO PABPC3 PLP1 VARS2 ARL6IP5 OMD BST1 ART4 DNAAF9 EVI2A SKIC3 MAP4K5 PTGR1 SPON1 CXCR2 ARHGAP45 CXCL9 BAZ1A FILIP1 ANGPTL1 DNAJC17 PTPRC GOLGA4 PNRC2 ACBD5 ECRG4 SDC2 SMURF2 GUCY1B1 FUT8 S100A12 RNASE4 FCN1 PDLIM4 SLC66A3 LCP1 LAPTM5 RAB24 GMPR RNPEP PALLD FERMT3 CREBRF TMEM181 NFIB MAN2B1 LYPLA1 ZFP36L2 LCK ALDH3A2 PLA2G4A ZNF662 POGLUT3 FERMT2 CDC25B NT5C3A FILIP1L ITGAL GNB1 SLIT2 GPC1 CSPG4 ADGRD1 PTDSS2 NME4 EDNRA ATP1B1 C1QB DTX4 RPS6KA3 COL5A3 BMX ZYG11B NEMF IER2 CD14 TRIB2 DCBLD2 PDLIM5 RTN1 ZNF692 IL33 CPVL SERPINA5 SERTAD4 HSBP1L1 CYB5R3 ALOX5AP RTP4 FITM2 UQCRC2 ANO1 SEC31B PUM1 SMG8 RSRC2 HPGDS CD2 VAMP8 HHEX EGR1 PLCB4 KRCC1 CSF2RB BLOC1S6 PPP2R5E IL13RA1 FMO2 LPGAT1 TOM1 P2RX7 ARHGDIB SNX9 LRTM2 GNS FGF13 ZNF444 HRC BTN3A3 NME3 ANG CNRIP1 CD8A S100A8 AK3 PPTC7 CALCRL PHACTR2 IGSF10 ATG2A STAG2 C1QC

Column: Data_Sheet_2.xls-Additional_Table_S5-GENES
Caption: remaining 41 left atrial samples were selected for subsequent WGCNA and are presented in **Supplementary Table S1**  Click here for additional data file
Genes (33): ANO1 CAT PLA1A HADHA GPR34 CCDC50 SFRP5 RAB8A ZNF22 KIT MS4A6A LITAF ABRAXAS2 VILL FCER1G ARL6IP5 HCST RNF13 PTPRC IL13RA1 PCP4 NRK CMA1 ORMDL1 BEX2 TRIB2 UBXN4 MYOZ1 GALNT16 CLEC10A BCAR3 PARM1 HTR2B
